Paper: PMC10307622
Source: Rummagene, which extracts columns of genes from supplementary tables. Genes are given as human symbols even where the study used another organism, and not in the table's order.

Column: 41590_2023_Article_1503.pdf-13-SLO
Genes (10): ACTA2, CCL19, CD34, CLU, CR2, CXCL12, CXCL13, MADCAM1, PI16, TNFSF11
